Gene lists read by software from the paper's tables and supplementary files (Rummagene). Names were converted to human gene symbols, whatever the organism studied; row order is not kept.

Genes (24): CADM2 DNAJC27 ETV5 FAIM2 FANCL FTO GNPDA2 HOXB5 KCTD15 LINGO2 LRP1B MAP2K5 MTIF3 NRXN3 OLFM4 PRKD1 PTBP2 QPCTL RPL27A SEC16B SLC39A8 TFAP2B TMEM18 TNNI3K
Column: pone.0070735.s001.docx-0-Gene
Caption: who had previous bariatric surgery, firstly using standardized BMI values (see Model S1 in **File S1**)  Model S1. Formula for standardization of BMI values. Model S2. Model used for calculation of genetic risk score. Table S1. Comparison of additive, dominant and recessive models for logistic regression analysis. Table S2. Comparison of case-control analysis results (odds ratios) in 6 cohorts of extreme obesity for common BMI-associated loci.(DOCX)  Click here for additional data file

Genes (26): CADM2 DNAJC27 ETV5 FAIM2 FANCL FTO GNPDA2 KCTD15 LINGO2 LRP1B MAP2K5 MTCH2 MTIF3 NEGR1 NRXN3 NUDT3 PRKD1 PTBP2 QPCTL RPL27A SEC16B SH2B1 SLC39A8 TFAP2B TMEM18 TNNI3K
Column: pone.0070735.s001.docx-1-Loci

Paper: PMC3737377
